Paper: PMC13731316
Gene lists read by software from the paper's tables and supplementary files (Rummagene). Names were converted to human gene symbols, whatever the organism studied; row order is not kept.

Column: v1.xml-TABLE_1-Symbol
Genes (21): MMP9, FPR1, CXCR4, F2, MMP2, PLA2G2A, CCL5, CSNK2B, IL2, CYP2C8, XIAP, SELE, TAP1, ALB, PSMB9, SLC2A1, CASP3, LCK, GSTM1, CYP3A4, CYP2C9
